Paper: PMC11088338
Gene lists read by software from the paper's tables and supplementary files (Rummagene). Names were converted to human gene symbols, whatever the organism studied; row order is not kept.

Column: mmc1.pdf-0-TF
Genes (12): BATF BCL11A BHLHE40 CTCF EBF1 EGR1 MEF2A NFYB PAX5 RUNX3 SRF TCF12

Column: mmc1.pdf-1-TF
Genes (33): ATF2 CDX1 CLOCK DBP DMRTA1 EGR1 ELF2 FOXB1 GATA5 GCM1 HSF1 IRF9 JDP2 LMX1B MAF MEIS3 NEUROG1 NFATC3 NFIX NR5A1 NRL OVOL1 PAX7 PHOX2B POU4F3 POU5F1 RFX2 SCRT1 SNAI2 TFAP2B YY1 ZBTB26 ZIC1
